Gene lists read by software from the paper's tables and supplementary files (Rummagene). Names were converted to human gene symbols, whatever the organism studied; row order is not kept.

Genes (34): PDPN, MUC2, HOPX, ASCL1, FOXA2, PAX8, FOXJ1, AQP5, PAX6, SHH, SCGB3A2, FOXP2, SFTPA2, UCN3, HOXD13, MUC5B, NKX2-1, PAX9, FOXN1, TG, GLI1, MUC5AC, FOXA1, TSHR, SOX2, ALB, PAX1, ABCA3, PTCH1, SCGB1A1, HHIP, MUC1, SOX9, DLL3
Column: NIHMS860304-supplement-Suppl__Table_4.xlsx-Fig_S1-Unnamed_18; NIHMS860304-supplement-Suppl__Table_4.xlsx-Fig_S1-Unnamed_26
Caption: d170 LBOs. All source data supporting the findings of this study are provided in **Supplementary Table 4**

Paper: PMC5777163
